Paper: PMC9524193
Gene lists read by software from the paper's tables and supplementary files (Rummagene). Names were converted to human gene symbols, whatever the organism studied; row order is not kept.

Column: fimmu-13-952987.nxml--Identified_genes; fimmu-13-952987.nxml--Hub_genes
Caption: of 130 TF genes and 102 miRNAs have interacted with the nine common genes (**Table 5**)  TF–miRNA coregulatory interactionB2MBCL2EGFHMGB1S100A8S100A9SERPINE1SOD1IL-8
Genes (8): B2M, BCL2, HMGB1, SERPINE1, EGF, SOD1, S100A8, S100A9
